Paper: PMC9325837
Gene lists read by software from the paper's tables and supplementary files (Rummagene). Names were converted to human gene symbols, whatever the organism studied; row order is not kept.

Column: 12311_2022_1445_MOESM2_ESM.xlsx-Sheet1-Human_Ortholog_Symbol
Caption: genes are highly conserved. Strikingly, when compared to the cerebellar mouse gene list, only **1**  (XLSX 64 KB)
Genes (126): ABHD12, ADGRG1, AFG3L2, AGTPBP1, AHI1, AIFM1, APC2, ARCN1, ARHGEF2, ATG5, ATM, ATP13A2, ATP1A2, ATR, ATXN1, ATXN2, ATXN7, B4GAT1, BICD2, CA8, CACNA1A, CACNA2D2, CAMTA1, CCND1, CDK5, CEP290, CERS1, CHP1, CIT, CLCN2, CLCN7, CLN3, CNTNAP1, COQ8A, COQ9, CPLANE1, CTNNA2, DAB1, DAG1, EPG5, ERCC6, FA2H, FGFR1, FIG4, FKRP, FKTN, FMR1, FOXC1, FXN, GJC2, GRIA2, GRID2, GRM1, HEPACAM, HERC1, HEXB, HSD17B4, HTT, ITPR1, JAM3, KCNJ10, KIF14, L1CAM, LAMA1, MAST1, MKS1, NDUFA1, NDUFS4, NEFL, NFASC, NOTCH1, NPC1, NPC2, OCLN, OPA1, OPHN1, PAFAH1B1, PDGFB, PDYN, PEX2, PHGDH, PLA2G6, PLP1, PNKP, PNPLA6, POMGNT1, POMK, POMT2, PRKCG, PRNP, PTEN, PTF1A, PTRH2, RERE, RORA, RPGRIP1L, SCN8A, SCYL1, SCYL2, SIL1, SLC1A3, SLC25A46, SLC9A1, SLC9A6, SMAD4, SMARCB1, SMO, SPG7, SPTBN2, STUB1, SUFU, SUMF1, TBP, TDP1, TMEM67, TPP1, TRPC3, TUBB, TUBB2B, VLDLR, WDR81, WNT1, XRCC1, ZFYVE26, ZIC1, ZNF423
